Source: Rummagene, which extracts columns of genes from supplementary tables. Genes are given as human symbols even where the study used another organism, and not in the table's order.

Genes (12): SLC7A5 TUBB PRDM14 RGMB PELI1 HSPA4 TUBB6 HSP90AB1 SEMA6A PCBP1 LRRN1 SFRP1
Column: v1.xml-Table_2-Gene_Symbol

Genes (11): RPLP2 RPS3A EIF3A PELI1 TUBG1 RPL6 GPM6B USO1 LRRN1 RPL10A TALDO1
Column: v1.xml-Table_3-Unnamed_2

Paper: PMC4404315
